Gene lists read by software from the paper's tables and supplementary files (Rummagene). Names were converted to human gene symbols, whatever the organism studied; row order is not kept.

Genes (43): GREB1, XRCC5, TERT, ADCY6, PLCB3, BCL2, PRDM1, CXCL8, BRAF, CALM2, TFF1, ALPL, AURKB, HDAC6, IGLL5, AURKA, MAPK8, ARAF, MAPK10, RUNX2, ERCC4, CCND1, DCPS, NHEJ1, KEAP1, TNFRSF11B, IRF4, SESN3, WRN, XBP1, MAPK3, LIG4, HMOX1, XRCC4, HOXB13, UBE2C, FOSL1, KRAS, PIM2, CAMKK2, GABPA, DCLRE1C, VIM
Column: 12943_2018_Article_915.nxml--Unnamed_0
Caption: protein, which associates with chromosomes during mitosis to mark genes whose ready transcription in G**1**  Key BRD4 target genes in normal and tumor cellsEmbryonic cellsOct4XiteTsixNanogSox2OsteogenesisTNFRSF11BRUNX2ALPLAdipogenesisPpargCebpaFabp4MyogenesisMyod1Somatic cellsAURKBRanKif5bTgf1YwhahGnb1Rad21Ctnnd1Topo1Neuron cellsFosArcNr4a1Cardiac cellsNppaNppbCtgfPlnMyh6/7Cancer cellsC-MYCIGLL5IRF4XBP1PRDM1PIM2CCND1DCPSTERTGABPAKRASBRAFCALM2ARAFMAPK8PLCB3MAPK10ADCY6FOSL1BCL2XRCC5XRCC4NHEJ1WRNDCLRE1CLIG4ERCC4HMOX1SESN3HDAC6KEAP1MAPK3VIMNF-kB signaling pathway genesTNFαE-SelectinIL8Estrogen receptor target genesGREB1TFF1Androgen receptor target genesPSACAMKK2UBE2CHOXB13AURKA

Paper: PMC6251205
